Source: Rummagene, which extracts columns of genes from supplementary tables. Genes are given as human symbols even where the study used another organism, and not in the table's order.

Genes (104): AMOTL2, ANAPC13, ANKRD26, ANKRD52, AURKA, AZGP1, B4GALT1, BAG3, BAHD1, BICD2, C2CD2, C4BPA, CALR, CASTOR2, CCDC71, CDC42SE1, CDC6, CENPT, CEP164, CLU, CNN2, COX20, CRYAB, DCD, DNAJA4, DNAJB1, DNAJB4, DNAJC13, DYNLT2B, EID2, EPS15, FAM219A, FCHO2, FLG, FXN, GPCPD1, GPD1L, GPX3, GPX8, HBA1, HBB, HBG1, HSPA1B, HSPA1L, HSPA4L, HSPA6, HSPB1, HSPB8, HSPH1, IGF2R, IL1A, IREB2, KNDC1, LAPTM4A, LRP10, MAN1A1, MAN2A1, MPC2, MYH7B, MYLK, NEDD4L, NME4, NME7, NOVA2, ORMDL3, PEX13, PEX19, PLPP3, PLS1, PPP3CC, PRDX3, PRKCE, PRR14L, PRSS23, PTPRF, PWWP3A, QTMAN, RMP64, RNF10, ROR1, RUNX1, SDC4, SEMA4B, SENP1, SERPINC1, SLC27A2, SLC39A10, SMIM8, SNAP23, SNX29, SOX9, SRSF9, SRY, TF, TNKS, TRAF4, VPS54, VTN, WIPI1, ZMAT5, ZNF646, ZNF738, ZNF76, ZWINT
Column: mmc2.xlsx-Protein_list-Table_S1_Protein_information_of_LC-MS_MS_data_from_one_analysis_between_FXN_KD_and_Ctrl_of_Ovcar5_spheroids_related_to_Figure_4_and_STAR_methods

Paper: PMC11342215
